Source: Rummagene, which extracts columns of genes from supplementary tables. Genes are given as human symbols even where the study used another organism, and not in the table's order.

Genes (291): EXPH5, FBLN1, VIM, ESRP1, ENPP2, LSR, CYB561, FN1, SLC16A5, MAP1B, TOB1, DSE, KRT18, MAPK13, VSIG4, DSG2, CHN1, CEACAM5, SDC2, EFEMP2, SLC35A3, CCL8, FXYD3, ELMO3, EPS8L1, MS4A4A, JUP, FLRT2, SERPINF1, CLDN3, CD2AP, BNC2, ITM2A, GLYR1, LHFPL6, VCAM1, FLI1, MYLK, CDS1, KCNJ8, FXYD6, S100A14, EPCAM, ZCCHC24, PLEKHO1, ANK2, SPARCL1, MUC1, CDC50B, TJP3, PLS1, TFF1, MAFB, FYN, HEG1, TMPRSS4, CXCR4, SYNE1, AKR1B10, ELF3, SPOCK1, SLC67A1, MYH10, PKP3, ISLR, LOX, CBLC, SRPX, FGFR3, DPYSL3, SYNM, SPAG1, PTK6, OVOL2, GZMK, RAB11FIP1, KRT19, CXCL12, HDHD3, GPRC5A, CORO2A, TUBA1A, SNAI2, PLXNC1, GPM6B, GNG11, VAMP8, CD163, PTGIS, SLIT2, OCLN, TPM2, TSPAN8, AGR2, JAM2, IL20RA, RBM47, PCOLCE, TACSTD2, ASPN, COLEC12, STAP2, PDGFC, NR3C1, EFEMP1, ECM2, TRPC1, DDR1, PLN, SOBP, CAV1, FAM174B, FUT2, PDZRN3, F13A1, CCL2, ABCC3, TPD52, JAM3, VAV3, TCF4, PTGDS, GALE, PMP22, MANSC1, FSTL1, ZFPM2, RARRES2, DSP, IGFBP5, MEOX2, LLGL2, IL10RA, NQO1, TUFT1, DDR2, EPB41L4B, CLIC4, COL6A2, PRR15L, CLDN4, STON1, LY96, TFF3, EPN3, TTC39A, CXADR, MST1R, CTSK, EZR, BICC1, AKT3, ANGPTL2, MYL9, MRC1, MFAP4, STYK1, GLIPR1, AP1S2, TJP2, CALD1, MPZL2, SPDEF, SCNN1A, PSCA, FA2H, CDH1, GALNT7, GFPT2, TNC, SPINT1, GREM1, FAP, EHF, LRRC1, ERBB2, FERMT2, TRPM4, CDH11, TWIST1, WIPF1, EVI2A, BIK, IGF1, IRF6, DPT, AZGP1, GEM, BSPRY, OLFML3, MAP7, GIMAP4, AP1M2, RAB25, FBN1, SORD, KRT8, ARHGAP8, SYNGR2, PLLP, GRHL2, MLPH, SERPING1, PHLDA2, PPL, SACS, EMP3, SAMSN1, CRISPLD2, GALNT3, DCN, ERBB3, AKAP12, SLC44A4, TMC5, RNF128, PTPRC, DHCR24, TNS1, RUNX1T1, ABHD11, CDK14, PRSS8, CSRP2, MOXD1, BGN, MYO5C, CEACAM1, RECK, ST14, TOX3, NUAK1, F11R, COL15A1, SPINT2, ARHGAP32, ZEB2, EPS8L2, RAPGEFL1, CXCL13, CEP170, WWTR1, AXL, NAP1L3, TMPRSS2, SPARC, MPDZ, ZEB1, OLFML2B, PERP, SLC2A3, CDH2, CHRDL1, SFRP1, BCAS1, TSPAN1, COL5A2, TOM1L1, LAD1, FGL2, CSF2RB, IFFO1, GIMAP6, MAF, PTPRF, GAS1, SYT11, FHL1, MYO6, UCHL1, RGS2, ESRP2, VCAN, GDF15, TUBB6, COL14A1, PTX3, CLDN7, TAGLN, MMP2, GMDS, ATP2C2, SFRP4, SRGN, COL6A1, CYP1B1, POF1B, SH3YL1, CRYAB, SDC4, KRT7
Column: 41523_2026_1016_MOESM8_ESM.xlsx-EMT_Gene_Expression-Gene_Human

Paper: PMC13793148
